Paper: PMC5144823
Gene lists read by software from the paper's tables and supplementary files (Rummagene). Names were converted to human gene symbols, whatever the organism studied; row order is not kept.

Column: main.nxml--Gene_Protein
Caption: measured in formalin-fixed paraffin-embedded GBM biopsy specimens using a custom multiplex assay (Fig. 3) (**Table 2**)  ANOVA Tests of Inter-Group Differences in Gene Expression in Relation to SurvivalASPHNOTCH1JAGGED1HES1HEY1HIF-1α
Genes (7): HEY1, GFAP, JAG1, NOTCH1, HES1, ASPH, HPRT1
